Paper: PMC7501306
Source: Rummagene, which extracts columns of genes from supplementary tables. Genes are given as human symbols even where the study used another organism, and not in the table's order.

Column: 41467_2020_18549_MOESM3_ESM.xlsx-AMO02TCB-Unnamed_8
Caption: Supplementary Data 1
Genes (289): BRCA1 CHD1 ALKBH6 SETD1B SMARCC1 EHMT1 SMARCAL1 PHF8 NSD2 KAT6B CBX8 SMYD5 TBXAS1 SMARCD1 METTL5 PRDM8 SMARCA5 PARP1 PRMT8 PRDM15 RBBP6 MBD3L2 SMARCA4 MBD4 BRD3 CBX5 GTF3C4 PCGF2 PRMT7 PHF19 PLK3 SETD3 METTL15 CARM1 SBF1 KDM4A CBX7 PRDM12 TDRD3 BAZ2A BRD7 DNMT3B L3MBTL4 CHEK2 EHMT2 PARP3 SRCAP SMC1B SETD7 SMYD4 HDAC2 KMT5B PRDM11 PHF1 HDAC3 CBX4 EZH2 METTL3 PRDM1 CHD1L SMYD1 NCOA1 SETBP1 PHF7 KAT6A SUZ12 TP53 BRD2 KDM8 APEX1 UTY PRDM7 KDM4C SMC5 BRWD1 HDAC7 UBE2C HDAC1 PPP4C BAZ2B PRMT2 CBX3 KDM6B BAZ1B HDAC5 KDM4B CBX2 BUB1B MBD2 CBX1 BAHD1 AURKB KDR FBH1 SMARCD3 PRDM10 TDRD1 DYRK3 L3MBTL1 KDM3A SMARCE1 TMT1A HDAC8 PAPPA2 INCENP ACVR2A ASH1L PRDM16 SMYD2 KAT2A NSD3 EP300 SMCHD1 HDAC11 PHC2 SMARCAD1 MAPK13 KDM2B SETD2 RNF8 EPC2 SMC3 SMG6 PHC3 CBX6 METTL16 PRDM4 BRPF3 ALKBH5 ALKBH8 MECP2 EPC1 SETD6 BRWD3 KDM5C SETD1A CHD2 RNF34 TRDMT1 METTL4 L3MBTL3 TDRD9 PADI4 BRDT METTL9 KDM6A BRD1 PCGF3 ATF2 PHF6 JMJD6 SET ATM PARP4 UBE2D1 MECOM SMARCA1 DMAP1 BRD4 SMARCA2 SETDB2 SMC2 HDAC10 NCOA3 CYP3A4 CHD7 AGFG2 DNMT3A ALKBH1 PHF10 WEE1 SUV39H1 CHEK1 L3MBTL2 METTL2A KMT2A PRMT5 SGK1 SURF6 KDM4D PRMT1 SMARCD2 SUPT6H DOT1L SUPV3L1 ALKBH7 BRD9 UBE2A KDM3B PARP2 TAF1L SMC4 PRDM2 METTL17 PLK1 ALKBH2 SETD4 METTL1 PRDM6 CHD9 BRPF1 PRDM14 DNMT1 CREBBP PHF11 PROM1 KDM2A NSD1 JARID2 SMYD3 KMT2C SETMAR PLK2 SUV39H2 CDYL EP400 EEF1AKMT1 TDRKH TDRD7 BRD8 AGFG1 KDM1A KDM5A PCGF6 PCGF5 DNMT3L SIRT2 PRMT6 JMJD1C TAF1 HDAC6 RNF168 BMI1 MBD3 ALKBH4 METTL6 RIOX2 HSPBAP1 SMC1A TDRD5 CHD6 SMARCC2 HDAC9 SMARCB1 HEMK2 KMT5A TDRD6 HAT1 KMT5C CHD4 METTL8 RB1 PHF2 LIFR HDAC4 MBD3L1 TMT1B KAT5 ALKBH3 BAZ1A EZH1 SIRT1 MBD1 PPM1G SETDB1 PRDM9 SBF2 KAT7 PPP2R1B KAT8 PCGF1 CHD5 PRDM5 SUPT4H1 KAT2B SNAP47 PRDM13 UBE2B PHC1 SUPT5H BPTF AURKA CHD3 MAPK4 APEX2 HR KDM5D KDM5B CHD8

Column: 41467_2020_18549_MOESM4_ESM.xlsx-2a_GSCs-Unnamed_3
Caption: Supplementary Data 2
Genes (24): ASH1L SUPT6H SMC5 SUPT5H SMC4 AGFG1 EPC1 SMC2 KDM5C CHEK1 SETDB2 WEE1 CHD7 CHEK2 TAF1 PLK1 INCENP NCOA3 PRDM7 SETDB1 ALKBH8 SETD7 TDRD7 MAPK4

Column: 41467_2020_18549_MOESM4_ESM.xlsx-2b_DGCs-Unnamed_3
Caption: Supplementary Data 2
Genes (58): SMARCD1 PHC3 ACVR2A BAZ1A CDYL SETD2 HAT1 CBX1 PRDM8 PROM1 SETD1A UBE2C SNAP47 KDM2A AURKA MECP2 CBX8 PRDM9 TDRD7 KAT5 CYP3A4 BRD7 SUPV3L1 KDM4B PRDM10 PRDM4 KDM4A CHD6 HDAC4 ATM METTL17 METTL9 SMC1A SMC2 BRCA1 KDM8 KAT7 KDM5B KAT2B L3MBTL2 SMC3 CBX3 EZH1 CBX4 KAT2A NCOA3 ALKBH6 METTL15 KMT5C ALKBH7 CHD8 EHMT1 CHD1 HDAC10 HDAC8 APEX1 BMI1 PRDM1
